Paper: PMC11297003
Source: Rummagene, which extracts columns of genes from supplementary tables. Genes are given as human symbols even where the study used another organism, and not in the table's order.

Column: 12672_2024_1206_MOESM1_ESM.xlsx-Sheet1-id
Genes (697): ABAT, ABHD16A, ABL1, ABLIM2, ABR, ABTB2, ABTB3, ACOT7, ACOX3, ACSF3, ADAM12, ADAM8, ADAMTS10, ADAMTS16, ADAMTS17, ADAP1, ADARB2, ADGRA1, ADGRB1, ADGRB2, ADGRD1, ADHFE1, ADPRHL1, AFAP1, AFF1, AGAP3, AGO2, AGPAT1, AGRN, AHDC1, AHNAK, AHRR, AJAP1, AKAP13, ALOX5, ALPK1, ANK1, ANK2, ANKRD11, ANKS1B, AOPEP, AP2A2, APBA2, APBB2, APLP2, APOLD1, ARAP1, ARHGAP22, ARHGAP24, ARHGAP26, ARHGAP45, ARHGEF10, ARHGEF10L, ARHGEF16, ARHGEF3, ARHGEF7, ARID1B, ARID3A, ARNT2, ARX, ASAP2, ASIC2, ASPSCR1, ATF6B, ATG7, ATP11A, ATP2A3, ATXN7L1, AUTS2, BACH2, BAG6, BAHCC1, BAIAP2, BAIAP2L2, BANP, BCAR1, BCAS3, BCL11B, BCL6, BCOR, BEND7, BLCAP, BRD2, BRF1, BRSK2, BTBD9, BTNL2, C1orf159, C1orf21, CACNA1B, CACNA1C, CACNA1D, CACNA1G, CACNA1H, CACNA1I, CACNA2D3, CADM1, CALD1, CAMK1D, CAMTA1, CAPZB, CARD11, CARD14, CASZ1, CBFA2T3, CCDC88C, CCND1, CD81, CDC42BPB, CDH11, CDH13, CDH23, CDH4, CDK6, CDKAL1, CDYL, CELF2, CELF4, CELSR1, CHLSN, CHN2, CHST11, CIT, CITED1, CLEC16A, CLMN, CMIP, COL11A2, COL18A1, COL1A1, COL23A1, COL4A1, COL4A2, COL5A1, COLEC11, COQ8A, CREB5, CRTAC1, CSMD1, CTBP1, CTBP2, CUX1, CYGB, CYP11A1, DCHS2, DDAH2, DDR1, DENND2B, DENND3, DGKI, DGKK, DGKZ, DHX16, DIP2C, DLG4, DLGAP1, DLGAP2, DLX5, DMD, DNAAF5, DNAH17, DNAH2, DNAJB6, DOCK9, DOK7, DPP6, DSCAML1, DST, DYNC1H1, EBF1, EBF3, ECE1, EDNRB, EGFL8, EGFR, EGR2, EHMT2, EIF4G1, EIPR1, ELF5, ELFN1, ELMO1, EN2, ENOX1, EP400, EPHA1, EPS8L2, ERI3, ERICH1, ESR1, ESYT2, ETS1, ETV6, EVC2, EXOC2, FAM20C, FAM53B, FARP1, FAT1, FBRSL1, FBXL18, FBXL7, FCGBP, FCHO1, FGF13, FGFRL1, FLI1, FLNA, FLOT1, FLRT2, FNDC3B, FOXK1, FOXK2, FOXN3, FOXO1, FOXP1, FRAS1, FRMD4A, FSTL4, FYN, GABBR1, GABRA5, GAK, GALNT17, GALNT2, GALNT9, GAS7, GATA3, GATA4, GDNF, GET4, GFI1, GFRA1, GJB6, GLB1L2, GLI3, GMDS, GNA12, GNAS, GNG7, GOLGA3, GPC6, GPR160, GPRC5C, GRAMD1B, GRB10, GRB2, GRHL2, GRHL3, GRID1, GRIK2, GRM5, GSE1, HECW1, HERC2, HIC1, HIPK2, HIVEP3, HK1, HLA-DMA, HLA-DMB, HLA-DOA, HLA-E, HLA-F, HNF1B, HOXA3, HOXA5, HOXC4, HPCAL1, HS6ST2, HSD17B8, HSPG2, ICAM5, IFFO1, IFFO2, IFT140, IGDCC4, IGF1R, IGSF21, INF2, INPP5A, INTS1, IQCE, IQSEC1, IQSEC3, IRAG1, ITGB2, ITGB4, ITPK1, ITPKB, JAKMIP1, JAKMIP3, JARID2, JPH3, KALRN, KANK2, KAT6B, KCNH2, KCNIP4, KCNJ15, KCNJ16, KCNMA1, KCNQ1, KCNT1, KCTD5, KDM2B, KDM4B, KIAA0930, KIAA1217, KIAA1549, KIF21B, KIF26A, KIF26B, KIFC1, KIRREL3, KLHL29, KNDC1, KRT7, KSR2, LAMA3, LDB2, LDLRAD3, LDLRAD4, LFNG, LHFPL6, LHPP, LHX9, LIMCH1, LMF1, LMO7, LMTK1, LNX1, LPCAT1, LPP, LRMDA, LRP1, LRP5, LRRC27, LRRK1, LTBP3, LTBP4, MACF1, MACROD1, MAD1L1, MAGI1, MAGI2, MAGIX, MAML2, MAML3, MAP4, MAPK8IP3, MARK2, MAST4, MB21D2, MBP, MCC, MCF2L, MECOM, MEGF11, MEGF6, MEIS2, MEST, METRNL, MGMT, MGRN1, MICA, MICAL3, MICB, MORN1, MPIG6B, MPPED2, MPRIP, MRGPRF, MRPL23, MSH5, MSI2, MTA1, MTHFD1L, MUC2, MVB12B, MYH10, MYH14, MYO10, MYO1C, MYOM2, MYT1L, NADK, NAV1, NAV2, NCAM1, NCOR2, NEDD4L, NEU1, NEURL1B, NEUROG1, NFATC1, NFATC2, NFIC, NFIX, NHSL1, NHSL3, NOTCH1, NOTCH4, NPHP4, NPM1, NR2E1, NRG1, NRG3, NTM, NXN, OBSCN, OGFOD3, OPCML, OSBPL5, OVOL1, PACRG, PACS2, PAK3, PALLD, PARD3, PAX2, PAX6, PAX7, PBX1, PBX2, PCCA, PCGF3, PCSK6, PDE4D, PDE6B, PDE7B, PDE9A, PDGFD, PDGFRA, PEX14, PFKFB3, PFKP, PHACTR1, PHRF1, PIEZO1, PIP5K1C, PITPNM2, PKM, PKNOX2, PLCG2, PLCH2, PLEC, PLEKHA6, PLEKHG4B, PLEKHG6, PLEKHH3, PLXNA3, PLXNB2, PON3, PPM1H, PPP1R18, PPP2R2B, PPP2R2C, PPT2, PRAG1, PRDM1, PRDM16, PRDM6, PRICKLE1, PRKAG2, PRKAR1B, PRKCA, PRKCZ, PRRC2A, PRRT1, PRRX1, PRSS22, PRXL2A, PSMB8, PTK2B, PTPN14, PTPRE, PTPRG, PTPRN2, PTPRS, PWWP2B, PXDN, QTGAL, RAB11FIP1, RAD51B, RAI1, RAP1GAP2, RARA, RARG, RASA3, RASSF5, RASSF6, RBBP8, RBFOX1, RBFOX3, RBM20, RBM47, RBMS3, RBPMS, RCC2, RERE, RFX1, RFX4, RGL2, RGMA, RGS12, RHPN1, RIMBP2, RNF216, RNF220, RNF39, RNH1, ROR1, RORA, RPH3AL, RPP21, RPS6KA2, RPTOR, RREB1, RTN1, RUNX2, RXRA, SAMD12, SARM1, SART1, SBNO2, SDCBP2, SDK1, SEC31B, SEMA5A, SEMA6A, SEPTIN9, SFMBT2, SFRP1, SFSWAP, SGIP1, SGMS1, SH3PXD2A, SHANK2, SHH, SHISA3, SHROOM2, SHROOM3, SIDT1, SIM1, SIM2, SKAP1, SKI, SLC12A7, SLC16A3, SLC1A2, SLC1A3, SLC1A7, SLC38A10, SLC43A2, SLC44A4, SLC45A3, SLC45A4, SLC4A11, SLC6A19, SLC7A5, SLC9A3, SLC9D1, SLIT3, SLITRK2, SMAD3, SMG6, SMOC1, SND1, SNTG2, SORBS1, SORCS2, SOX5, SP6, SPATA13, SPG7, SPON1, SPSB1, SPSB4, SRCIN1, SRGAP1, SRGAP3, SRRM3, SSBP3, SSH1, ST6GALNAC3, STK24, STK32B, STK32C, STOX2, STX2, SUN1, SVIL, SYNE1, SYNGAP1, SYNJ2, SYT7, SYT8, SYTL1, TACC2, TAFA5, TAP1, TAP2, TAPBP, TAS1R3, TBC1D1, TBC1D16, TBCD, TBX2, TBX3, TCERG1L, TCF7L2, TEAD1, TENM2, TENM4, TESC, TFAP2A, TFAP2B, TFAP4, TFDP1, THRB, THSD4, TIMP2, TLL2, TMEM132C, TMEM132D, TMEM184A, TMEM88, TNFAIP2, TNFAIP8, TNFRSF10A, TNFRSF21, TNK2, TNRC18, TNS3, TNXB, TOLLIP, TOX, TP73, TPO, TRAK1, TRAPPC9, TRERF1, TREX2, TRIB2, TRIM10, TRIM26, TRIM27, TRIM39, TRIO, TRPM4, TRRAP, TSBP1, TSC2, TSNARE1, TSPAN9, TTLL10, TTYH3, TUBB, ULK1, UNC5D, UNKL, UVRAG, UVSSA, VARS1, VAV2, VGLL4, VPS13D, VWA7, WBP1L, WFDC1, WNT5A, WRAP73, WSCD2, WWP2, WWTR1, XKR6, XXYLT1, XYLT1, ZBTB20, ZC3H12D, ZC3H3, ZCCHC14, ZCCHC24, ZDHHC14, ZFHX3, ZFHX4, ZFPM1, ZFYVE28, ZHX2, ZIC4, ZMIZ1, ZNF423, ZNF598, ZNF655, ZSCAN31, ZSWIM4
